Paper: PMC8379221
Source: Rummagene, which extracts columns of genes from supplementary tables. Genes are given as human symbols even where the study used another organism, and not in the table's order.

Column: 41467_2021_25078_MOESM4_ESM.xlsx-Fig2-Figure_2a
Genes (100): DDX6, DROSHA, DDX52, AQR, XRN2, POLR2G, GTF2F1, NOLC1, EXOSC5, WDR43, BCLAF1, EIF3D, IGF2BP1, NCBP2, GRSF1, MATR3, DKC1, PCBP1, AKAP1, SRSF7, PTBP1, GRWD1, FXR2, HNRNPA1, HNRNPK, SMNDC1, SND1, DDX59, SSB, FKBP4, DDX55, ZNF800, HNRNPL, XPO5, TRA2A, SDAD1, QKI, U2AF1, RPS3, HNRNPM, SRSF1, TIA1, DGCR8, SUPV3L1, PRPF8, RBM5, SFPQ, EFTUD2, FUS, LARP4, DDX3X, HNRNPU, YBX3, U2AF2, TIAL1, SUB1, SUGP2, BCCIP, NKRF, UTP18, PPIG, FASTKD4, BUD13, UCHL5, CDC40, FTO, RBM15, AGGF1, STAU2, FAM120A, HLTF, RO60, RBFOX2, HNRNPUL1, UPF1, ZC3H11A, RBM22, PCBP2, SF3A3, FUBP3, PRPF4, TAF15, SRSF9, HNRNPC, KHSRP, NIP7, IGF2BP3, LARP7, DHX30, XRCC6, CSTF2, SLTM, EIF3H, PABPN1, FASTKD2, G3BP1, LIN28B, SAFB, SF3B4, ILF3

Column: 41467_2021_25078_MOESM4_ESM.xlsx-Fig2-Figure_2b
Genes (147): HNRNPL, CPEB4, ILF3, FTO, FXR1, HLTF, NKRF, UTP18, FUBP3, FMR1, POLR2G, HNRNPA1, SF3A3, PCBP1, TIA1, DROSHA, SUPV3L1, PUM2, RBFOX2, SND1, NSUN2, NCBP2, ZNF622, GRWD1, PCBP2, WDR43, DDX51, SUGP2, ZC3H8, UCHL5, LARP7, AATF, TRA2A, NIP7, FXR2, SMNDC1, RBM22, LSM11, HNRNPK, SFPQ, CSTF2, AKAP8L, UTP3, GEMIN5, DDX24, FASTKD2, MTPAP, SRSF7, PPIL4, UPF1, FKBP4, NIPBL, EXOSC5, GNL3, SDAD1, BUD13, EWSR1, SSB, SLBP, MATR3, YWHAG, GPKOW, TAF15, AGGF1, TIAL1, U2AF1, ZC3H11A, DDX3X, ZRANB2, RPS3, WDR3, TARDBP, DGCR8, EIF3D, ABCF1, KHSRP, STAU2, DDX42, HNRNPUL1, SF3B4, EIF3G, PTBP1, SLTM, PHF6, EFTUD2, DDX52, PPIG, PABPC4, DDX55, FAM120A, AKAP1, DHX30, BCLAF1, FASTKD4, PUS1, RO60, NPM1, SAFB2, NOL12, METAP2, SRSF1, XPO5, CDC40, HNRNPM, XRN2, SAFB, APOBEC3C, CSTF2T, DKC1, DDX59, SRSF9, RPS11, G3BP1, NONO, WRN, U2AF2, HNRNPU, SF3B1, IGF2BP1, GRSF1, ZNF800, RBM15, XRCC6, RBM5, DDX21, GTF2F1, SBDS, BCCIP, CPSF6, EIF4G2, KHDRBS1, PRPF8, AARS1, PABPN1, LARP4, SUB1, NOLC1, IGF2BP3, PUM1, DDX6, YBX3, QKI, PRPF4, FUS, EIF3H, HNRNPC, AQR

Column: 41467_2021_25078_MOESM4_ESM.xlsx-Fig2-Figure_2c; 41467_2021_25078_MOESM4_ESM.xlsx-SFig5-Supplementary_Figure_5a
Genes (149): FUBP3, PRPF4, CSTF2, EWSR1, FAM120A, NSUN2, FTO, KHSRP, FXR2, G3BP1, SUPV3L1, LARP7, NPM1, NONO, HNRNPA1, SRSF9, WRN, EFTUD2, FASTKD4, DDX42, EIF3H, ILF3, RPS3, KHDRBS1, ABCF1, FUS, SND1, PPIG, UTP18, TRA2A, XRN2, PUM2, IGF2BP2, DHX30, GNL3, RBFOX2, LSM11, SF3A3, PTBP1, EIF3G, RBM15, XPO5, PUS1, NKRF, ZRANB2, GRSF1, SDAD1, SF3B1, FXR1, FKBP4, DDX51, GEMIN5, CDC40, NIP7, EIF3D, SBDS, TIAL1, SLTM, CPSF6, BCLAF1, PUM1, POLR2G, MATR3, RBM22, RO60, HNRNPM, DGCR8, NOLC1, AKAP1, SMNDC1, WDR43, PABPN1, AQR, AKAP8L, PABPC4, ZNF800, METAP2, WDR3, AGGF1, UTP3, STAU2, XRCC6, DDX55, SAFB, NCBP2, SRSF7, SLBP, SUB1, SAFB2, DDX59, NOL12, ZC3H8, HNRNPL, GTF2F1, DDX24, ZNF622, DDX3X, HNRNPU, DROSHA, CPEB4, HNRNPK, SUGP2, FMR1, YWHAG, RPS11, TARDBP, PRPF8, UPF1, SF3B4, SRSF1, GPKOW, LARP4, DDX21, U2AF2, BCCIP, IGF2BP1, SSB, GRWD1, TIA1, NIPBL, UCHL5, EXOSC5, PCBP2, RBM5, AATF, TAF15, QKI, MTPAP, EIF4G2, SFPQ, LIN28B, HLTF, HNRNPC, HNRNPUL1, AARS1, IGF2BP3, CSTF2T, ZC3H11A, DDX6, DKC1, U2AF1, YBX3, PHF6, APOBEC3C, PCBP1, PPIL4, BUD13, FASTKD2, DDX52

Column: 41467_2021_25078_MOESM4_ESM.xlsx-Fig3-Figure_3c; 41467_2021_25078_MOESM4_ESM.xlsx-Fig3-Unnamed_13; 41467_2021_25078_MOESM4_ESM.xlsx-SFig1-Supplementary_Figure_1a; 41467_2021_25078_MOESM4_ESM.xlsx-SFig3-Supplementary_Figure_3b; 41467_2021_25078_MOESM4_ESM.xlsx-SFig3-Unnamed_7; and 2 more
Genes (103): UPF1, WDR43, QKI, AGGF1, BUD13, AKAP1, KHSRP, PCBP2, DDX3X, DHX30, SSB, IGF2BP1, RO60, DROSHA, BCCIP, BCLAF1, SUPV3L1, XPO5, XRCC6, FKBP4, FUBP3, PPIG, PTBP1, GRSF1, SF3A3, NOL12, HNRNPU, SUB1, G3BP1, FXR2, SAFB, SND1, RBM5, LARP4, DDX59, FTO, AQR, SRSF1, TAF15, NOLC1, TIAL1, SRSF7, SLTM, RBFOX2, GRWD1, SMNDC1, POLR2G, SF3B4, CDC40, SDAD1, LIN28B, DDX6, ILF3, HNRNPC, HLTF, DKC1, PCBP1, DGCR8, NKRF, FAM120A, TRA2A, PRPF4, LSM11, MATR3, RPS3, FUS, XRN2, EFTUD2, HNRNPM, RBM22, STAU2, HNRNPA1, U2AF1, UTP18, RBM15, EXOSC5, HNRNPUL1, EIF3H, NIP7, SRSF9, UCHL5, SUGP2, HNRNPK, YBX3, ZNF800, TIA1, LARP7, HNRNPL, CSTF2T, ZC3H11A, CSTF2, PABPN1, EIF3D, IGF2BP3, PRPF8, NCBP2, SFPQ, U2AF2, FASTKD2, DDX52, FASTKD4, GTF2F1, DDX55

Column: 41467_2021_25078_MOESM4_ESM.xlsx-Fig4-Figure_4d; 41467_2021_25078_MOESM4_ESM.xlsx-SFig1-Unnamed_3
Genes (120): PHF6, SAFB, PCBP1, FXR1, SRSF7, PPIL4, EFTUD2, DDX52, SLBP, TIA1, SSB, KHSRP, HLTF, AKAP1, YWHAG, FUS, NOLC1, SUPV3L1, EIF4G2, NSUN2, QKI, PRPF8, CPSF6, DDX24, LARP4, DDX51, HNRNPUL1, GEMIN5, FXR2, UTP18, CPEB4, EXOSC5, KHDRBS1, DDX3X, HNRNPA1, LSM11, WDR43, DDX21, XRCC6, ZC3H11A, RBM22, UPF1, FMR1, MATR3, RBM15, LIN28B, FASTKD2, AGGF1, LARP7, GNL3, AQR, METAP2, ZNF622, U2AF2, HNRNPK, DHX30, YBX3, FTO, NONO, EIF3G, U2AF1, DROSHA, RO60, SRSF1, RPS11, CSTF2T, DDX42, NIPBL, FASTKD4, PUS1, ZRANB2, XRN2, GTF2F1, ABCF1, IGF2BP1, SDAD1, SMNDC1, HNRNPL, PUM2, ZNF800, SLTM, TAF15, TRA2A, RBFOX2, ZC3H8, WRN, MTPAP, PTBP1, FAM120A, NCBP2, ILF3, RPS3, WDR3, SF3B1, SAFB2, PUM1, GRWD1, HNRNPU, DGCR8, DDX6, SND1, HNRNPM, PABPC4, UCHL5, GPKOW, NPM1, IGF2BP2, BUD13, HNRNPC, UTP3, EWSR1, AATF, SBDS, TARDBP, AARS1, SERBP1, APOBEC3C, SF3B4, AKAP8L, DDX55

Column: 41467_2021_25078_MOESM4_ESM.xlsx-Fig7-Unnamed_67
Genes (8): FARSA, EPHX1, KATNA1, KRT8, DYNLRB1, HGS, ACSF2, UBA1

Column: 41467_2021_25078_MOESM4_ESM.xlsx-SFig1-Supplementary_Figure_1b
Genes (132): HNRNPU, IGF2BP1, XRCC6, EIF4G2, DDX3X, SAFB2, NONO, PTBP1, RBM5, UTP3, LIN28B, SLTM, EWSR1, CDC40, GRWD1, GEMIN5, PABPN1, WDR43, PCBP1, PUM2, NSUN2, U2AF2, PUS1, BCCIP, GRSF1, ILF3, KHDRBS1, LSM11, METAP2, XPO5, SRSF7, FAM120A, PUM1, KHSRP, RBFOX2, SFPQ, CSTF2T, UTP18, GNL3, YBX3, CSTF2, FASTKD2, FXR2, PRPF8, SUPV3L1, UPF1, DDX21, NPM1, PABPC4, PPIG, RBM15, DDX42, SF3A3, DDX55, TAF15, DDX59, BCLAF1, GPKOW, CPEB4, RBM22, XRN2, AARS1, NKRF, HNRNPUL1, AATF, PHF6, NOLC1, PPIL4, ABCF1, NIP7, RPS3, HNRNPK, FUS, EIF3H, ZC3H8, SUGP2, SERBP1, TRA2A, UCHL5, AQR, ZNF622, NCBP2, MTPAP, SND1, WDR3, DGCR8, TIAL1, WRN, DKC1, RPS11, QKI, U2AF1, SMNDC1, RO60, FMR1, HNRNPC, HLTF, DHX30, PCBP2, AKAP1, MATR3, SF3B4, DDX24, BUD13, FXR1, LARP7, LARP4, IGF2BP2, SUB1, SLBP, SRSF1, IGF2BP3, CPSF6, EIF3D, DROSHA, EIF3G, ZRANB2, SRSF9, DDX6, FUBP3, DDX52, TARDBP, G3BP1, FASTKD4, SBDS, AGGF1, PRPF4, SSB, ZC3H11A, EFTUD2, NOL12, FKBP4

Column: 41467_2021_25078_MOESM4_ESM.xlsx-SFig1-Supplementary_Figure_1d_e
Genes (32): EFTUD2, HNRNPL, HNRNPA1, TAF15, SRSF1, QKI, PTBP1, IGF2BP1, XRCC6, DDX3X, DROSHA, HNRNPUL1, NCBP2, U2AF2, SND1, HNRNPM, DHX30, HNRNPK, ILF3, SF3B4, XRN2, PRPF8, NOLC1, FASTKD4, SRSF7, FAM120A, TRA2A, RBM22, HNRNPU, RPS3, BUD13, GTF2F1

Column: 41467_2021_25078_MOESM4_ESM.xlsx-SFig4-Supplementary_Figure_4b_c; 41467_2021_25078_MOESM4_ESM.xlsx-SFig4-Unnamed_6; 41467_2021_25078_MOESM4_ESM.xlsx-SFig4-Unnamed_9; 41467_2021_25078_MOESM4_ESM.xlsx-SFig4-Unnamed_12; 41467_2021_25078_MOESM4_ESM.xlsx-SFig4-Supplementary_Figure_4e_f; and 3 more
Genes (150): FAM120A, WDR43, HNRNPL, LIN28B, ZNF800, EXOSC5, FKBP4, DHX30, GNL3, SUPV3L1, SLBP, YWHAG, EIF3G, HNRNPUL1, U2AF2, PHF6, BUD13, DROSHA, LSM11, HNRNPA1, SUGP2, PRPF8, FUBP3, HNRNPU, SSB, FXR1, NPM1, HNRNPM, LARP7, GRSF1, PUS1, LARP4, SAFB, PRPF4, CPEB4, CSTF2T, WRN, PTBP1, ZNF622, SND1, XPO5, GTF2F1, SUB1, NKRF, NCBP2, FTO, EIF3H, RBM15, TIA1, NSUN2, DDX59, RBFOX2, AARS1, EIF3D, NIPBL, RBM5, FASTKD4, SF3B4, SF3B1, PABPC4, BCLAF1, NOLC1, DDX52, HNRNPC, NONO, HNRNPK, TARDBP, PCBP2, RO60, DDX55, APOBEC3C, ILF3, YBX3, NOL12, EIF4G2, DDX24, RBM22, IGF2BP3, HLTF, FXR2, QKI, FASTKD2, METAP2, TAF15, PABPN1, UTP3, AATF, ABCF1, UPF1, TIAL1, GEMIN5, POLR2G, DDX42, AGGF1, MATR3, STAU2, PPIL4, DDX51, FMR1, DGCR8, CDC40, GRWD1, PCBP1, GPKOW, PUM2, SMNDC1, XRN2, SRSF7, G3BP1, DKC1, PUM1, TRA2A, EFTUD2, IGF2BP2, EWSR1, SERBP1, ZRANB2, SRSF1, SBDS, SF3A3, KHSRP, BCCIP, IGF2BP1, ZC3H8, SDAD1, PPIG, SLTM, SAFB2, MTPAP, XRCC6, DDX21, FUS, DDX6, CPSF6, AQR, WDR3, RPS11, CSTF2, SFPQ, UCHL5, SRSF9, U2AF1, DDX3X, UTP18, KHDRBS1, AKAP8L, NIP7, ZC3H11A, AKAP1, RPS3

Column: 41467_2021_25078_MOESM4_ESM.xlsx-SFig6-Supplementary_Figure_6a
Genes (11): DROSHA, ILF3, HNRNPU, SAFB, SUPV3L1, STAU2, TARDBP, DGCR8, XRCC6, DHX30, DDX21

Column: 41467_2021_25078_MOESM4_ESM.xlsx-SFig6-Supplementary_Figure_6b
Genes (71): RBFOX2, SLTM, TIAL1, PPIL4, HNRNPK, BUD13, NSUN2, SLBP, ZRANB2, LSM11, NOL12, EFTUD2, KHDRBS1, ILF3, SUB1, HNRNPC, WDR3, DKC1, SUPV3L1, HNRNPUL1, WDR43, HNRNPU, QKI, CSTF2, XPO5, GPKOW, AATF, SAFB2, BCCIP, UTP18, ZC3H11A, DROSHA, WRN, U2AF1, PPIG, DDX52, DDX42, ZC3H8, NONO, XRN2, SRSF1, DGCR8, SFPQ, SSB, PABPN1, TAF15, NPM1, PUS1, CPSF6, SMNDC1, UPF1, SF3A3, TARDBP, SUGP2, NCBP2, NIP7, FUS, SRSF7, EWSR1, SF3B4, PRPF4, PCBP2, PCBP1, KHSRP, BCLAF1, XRCC6, U2AF2, EIF4G2, PTBP1, DDX21, GRWD1
